Paper: PMC6192546
Source: Rummagene, which extracts columns of genes from supplementary tables. Genes are given as human symbols even where the study used another organism, and not in the table's order.

Column: v1.xml-Table_3-Gene
Genes (7): ANKRD37 DOK3 HMOX1 OSGIN1 P4HA2 PFKFB4 SLC7A11

Column: v1.xml-Table_3-Gene_1
Genes (10): ADM ARRDC3 BNIP3L CHAC1 FAM162A GCLC PDK1 PDK3 RNF122 TNFSF9

Column: v1.xml-Table_3-Gene_2
Genes (10): ANGPTL4 BTG1 CXCL8 DDIT4 DIPK2A DNAJB4 EGLN1 HILPDA NQO1 PGK1

Column: v1.xml-Table_3-Gene_3
Genes (10): EID3 ENO2 GLA JUNB P4HA1 PIR SRXN1 TXNRD1 UPRT WSB1

Column: v1.xml-Table_3-Gene_4
Genes (10): CCNG2 DUSP5 ERO1A GBE1 HK2 INSIG2 PAM PGD RNF24 ZNF395
